Gene lists read by software from the paper's tables and supplementary files (Rummagene). Names were converted to human gene symbols, whatever the organism studied; row order is not kept.

Genes (104): XPO4, PSPN, PTPN22, UBE2W, CALCRL, DSC2, DOK7, SEMA6B, LLGL2, UHMK1, KLHL28, CMTM8, CHD7, CEP290, RIMKLA, TFB1M, GNPDA1, SCML2, TLNRD1, QKI, SCML1, TXNDC12, RABL2A, XPOT, MCFD2, BRSK2, KLF2, IGFBP5, GFPT1, SLC38A4, CHRNE, RNF38, TMEM167A, DDI2, PAPLN, KCNAB3, GNG4, CDC50A, STXBP6, SRSF12, DUSP2, BRICD5, SETBP1, SFXN1, CYP4F2, SOCS1, PARD6B, FAM13C, NOXA1, TXNRD1, TMEM255A, EPS8, CHD8, SHISAL1, MRPL47, RCC2, HAS2, THEMIS2, MNX1, CCRL2, NAPB, NOVA1, TMEM154, ZBTB10, IL17RD, FNDC3A, PITX3, SLC12A6, NAA40, IL20RB, SLC37A3, MST1, MYZAP, KCNE3, PLAT, BIRC3, SLC7A2, NIM1K, B4GALT1, SLC26A11, ARHGAP10, AKAP5, IVL, CCDC71L, CTNS, NUDT11, TFB2M, PCDHGC4, TNFSF15, FOXA1, ALOXE3, BTN3A2, ADAM21, RAP2A, CD69, TACC1, FGB, REC8, CA9, EPHB3, ZNF837, HIPK1, DDN, EEIG2
Column: JIMD-44-1393-s003.docx-3-Gene_symbol
Caption: Please see **Supporting Information methods**  APPENDIX S1. Supporting Information  Click here for additional data file

Paper: PMC9291572
